Paper: PMC12643941 (part 1 of 2)
Source: Rummagene, which extracts columns of genes from supplementary tables. Genes are given as human symbols even where the study used another organism, and not in the table's order.

Column: 41589_2025_1973_MOESM4_ESM.xlsx-Tab_1_T-cell_Monoculture-Gene_Name
Genes (411): ACP2, ACP5, ACVR1, ADA, ADA2, ADAM10, ADAM8, ADCY7, ADGRE5, AGA, AHNAK, AKAP13, ALDOA, ALDOB, ALDOC, ANO6, ANTXR2, APEH, APOA2, APOB, APOC1, ARHGEF18, ARSA, ARSB, ATP11B, ATP2B4, ATP8B2, B2M, B3GAT3, B3GNT2, B4GALT3, BACH2, BIN2, BKGD, BLMH, BORCS5, BSG, BST2, BTN3A1, BTN3A2, C16orf54, C1orf162, CA6, CALCOCO2, CALHM2, CALR, CAMK2G, CAPNS1, CAPNS2, CARHSP1, CASP6, CAST, CAT, CCR7, CD2, CD226, CD248, CD27, CD320, CD3E, CD3G, CD4, CD44, CD46, CD47, CD48, CD55, CD6, CD69, CD7, CD70, CD8A, CD8B, CD96, CD99, CDC50A, CDCP1, CEACAM1, CFP, CLDND1, CLN5, CLSTN1, CLSTN3, CMIP, CNN2, CNNM3, COLGALT1, CST7, CSTB, CTBS, CTSA, CTSB, CTSC, CTSD, CTSH, CTSO, CTSS, CTSW, CTSZ, CUTA, DCXR, DGCR2, DNASE2, DPEP2, DPP4, DPP7, EMB, ENO2, ENPP4, ERO1A, ERP29, ESD, EVI2B, FAH, FAS, FBXO45, FBXO6, FCGRT, FCMR, FLOT2, FLT3, FN3KRP, FNBP1, FTH1, FTL, FUCA1, FUCA2, FYB1, GAA, GALC, GALNS, GANAB, GAPDH, GBA1, GBP1, GDI2, GEMIN7, GGH, GIMAP1-GIMAP5, GINM1, GLA, GLB1, GLG1, GMPR2, GNG2, GNPTAB, GNS, GPR171, GSS, GUSB, GZMM, HAPLN3, HAVCR2, HDHD2, HEG1, HEXA, HEXB, HGS, HGSNAT, HLA-A, HLA-B, HLA-C, HLA-DPA1, HLA-DPB1, HLA-DQB1, HLA-DRA, HLA-DRB1, HLA-DRB3, HLA-DRB5, HLA-E, HPRT1, HPSE, HS3ST3A1, HSPA13, HSPE1, HTATSF1, HYAL2, HYAL3, ICAM2, ICAM3, IDUA, IFI35, IFITM2, IFNGR1, IGF2R, IGSF8, IL10RA, IL12RB1, IL2RG, IL32, IL4R, IL6ST, IL7R, IMPDH1, ITFG1, ITGA4, ITGAL, ITGAM, ITGB1, ITGB2, ITGB7, ITM2A, ITM2B, JAK1, JAML, KCNA3, KCNAB2, KLRK1, LACTB, LAIR1, LAMP1, LAMP2, LAMTOR1, LDLR, LFNG, LGALS1, LGALS3, LGALS3BP, LIME1, LIPA, LITAF, LNPEP, LPP, LRRC8A, LRRC8C, LRRC8D, LRRFIP1, LSS, LY75, M6PR, MAFF, MAFG, MAN1A1, MAN2B1, MAN2B2, MANBA, MAP3K5, MDFIC, MEGF9, MFGE8, MFNG, MGAT1, MIF, MTAP, MUC1, MVP, NAAA, NAGA, NCSTN, NDFIP1, NEK9, NELL2, NEU1, NFKB1, NHLRC3, NICOL1, NIPAL3, NME2, NMI, NPC1, NPC2, NRP2, NRROS, NT5E, NUDT1, NUDT5, NUTF2, OPTN, OSM, P2RX4, P4HB, PAG1, PAXX, PCYOX1, PDGFRB, PDIA3, PDIA4, PECAM1, PGAP6, PIK3IP1, PIP4P1, PLA2G15, PLBD2, PLD3, PLSCR1, PLSCR3, PLXNC1, PODXL, PPIB, PPT1, PPT2, PRCP, PRDX2, PRDX3, PRDX4, PRF1, PRKCSH, PRNP, PSAP, PSMA1, PSMA2, PSMA3, PSMA4, PSMA6, PSMA7, PSMB1, PSMB2, PSMB3, PSMB4, PSMB9, PSMG2, PTGER2, PTPRC, PTPRCAP, PTPRJ, PTPRK, PTPRO, PTTG1IP, RANBP10, RCSD1, RELL1, RGS17, RIPOR2, RNASET2, RNF13, RNF149, RNF167, RP2, S100A11, S100A4, S1PR4, SATB1, SBSN, SCAMP1, SCARB2, SCPEP1, SDF4, SELL, SELPLG, SEMA3A, SEMA4D, SERPINA1, SIGIRR, SIGLEC6, SIT1, SLAMF1, SLAMF6, SLC12A7, SLC15A4, SLC2A3, SLC7A1, SMPD1, SOD1, SORL1, SORT1, SPN, SPOCK2, SPPL2B, ST6GAL1, STAM, STOM, STRN, STX12, STX3, STX7, SYNE2, SYPL1, TF, TFRC, TGFB1, TGFBR1, TGFBR2, TGOLN2, TIMP1, TM7SF3, TMC6, TMEM106B, TMEM123, TMEM127, TMEM59, TMEM63A, TMEM87B, TMEM9, TMX1, TNFRSF10A, TNFRSF1A, TNFRSF1B, TNFRSF8, TNFSF14, TNFSF8, TOM1, TPP1, TPP2, TRA, TRAF3IP3, TRNT1, TRPV2, TTYH3, TXNDC12, UBR2, UGP2, VAMP7, VBP1, VCP, VTI1B, WDR91, XYLT1, YPEL5, ZBTB1, ZDHHC12, ZDHHC20

Column: 41589_2025_1973_MOESM4_ESM.xlsx-Tab_2_CAR-T_Monoculture-Gene_Name
Genes (494): ABHD14A, ACP2, ACP5, ACVR1, ADA, ADA2, ADAM10, ADAM19, ADAM8, ADGRE5, ADGRG5, AGA, ALB, ALDOA, ALDOB, ALDOC, ANKRD13A, ANO6, ANTXR2, APEH, APLP2, APOA2, APOB, APOBR, APOC1, ARL6IP5, ARSA, ATG9A, ATP11B, ATP1B3, ATP2B4, ATP6V0A2, ATP8B4, B2M, B3GAT3, B3GNT2, B4GALT3, B4GALT4, BIN2, BIRC3, BRI3, BSG, BST2, BTN3A1, C5orf15, CA6, CALCOCO2, CALHM2, CALR, CANT1, CAPNS1, CAPNS2, CASP6, CAST, CC2D1A, CCDC61, CCL5, CCR1, CCR5, CCR8, CD101, CD109, CD2, CD226, CD247, CD248, CD27, CD320, CD38, CD3D, CD3E, CD3G, CD4, CD40LG, CD44, CD46, CD47, CD48, CD58, CD59, CD69, CD7, CD70, CD74, CD84, CD8A, CD8B, CD96, CD99, CDC50A, CDIP1, CEACAM1, CEMIP2, CERK, CFP, CHST11, CHST12, CHST14, CISD2, CLDND1, CLEC2D, CLIC1, CLIP1, CLN5, CLSTN1, CLSTN3, CMIP, CNN2, CNNM3, COL6A1, COLGALT1, CPD, CREG1, CSF2RB, CST7, CSTB, CTBS, CTSA, CTSB, CTSC, CTSD, CTSH, CTSO, CTSS, CTSW, CTSZ, CUTA, DAG1, DCXR, DDX3Y, DGCR2, DNASE2, DPEP2, DPP4, DPP7, ECE1, EGFL6, ELOB, EMB, ENG, ENO2, ENPP4, ERO1A, ERP44, ESD, EVI2A, EVI2B, FAH, FAS, FCGRT, FCMR, FGL2, FLOT2, FLT3, FN3KRP, FNBP1, FTH1, FTL, FUCA1, FUCA2, FURIN, FUT8, GAA, GALC, GALNT2, GAPDH, GBA1, GGH, GIMAP1-GIMAP5, GIMAP2, GIMAP6, GINM1, GLA, GLB1, GLG1, GMPR2, GNG2, GNLY, GNPTAB, GNS, GPR171, GRB2, GSS, GZMA, GZMB, GZMM, HAPLN3, HAVCR2, HEG1, HEXA, HEXB, HGS, HGSNAT, HLA-A, HLA-B, HLA-C, HLA-DPB1, HLA-DQB1, HLA-DRA, HLA-DRB1, HLA-DRB3, HLA-DRB5, HLA-E, HPCA, HPRT1, HPSE, HS3ST3A1, HSPA13, HTATSF1, HYAL2, HYAL3, ICAM1, ICAM2, ICAM3, IDUA, IFNGR1, IGF2R, IGFLR1, IGSF8, IL10RA, IL10RB, IL12RB1, IL13, IL1RAP, IL27RA, IL2RA, IL2RG, IL32, IL4I1, IL4R, IL6ST, IL7R, ITFG1, ITGA1, ITGA4, ITGAL, ITGAM, ITGAX, ITGB1, ITGB2, ITGB7, ITM2A, ITM2B, ITM2C, JAK1, JAK3, JAML, KCNA3, KCNAB2, KIT, LACTB, LAG3, LAIR1, LAMP1, LAMP2, LAMTOR1, LAPTM4A, LAPTM5, LDLR, LFNG, LGALS1, LGALS3BP, LGALS9, LGMN, LIF, LIPA, LITAF, LNPEP, LPP, LRP10, LRP8, LRRC8A, LRRC8C, LRRC8D, LRRFIP1, LRRN3, LSS, M6PR, MAN1A1, MAN2B1, MAN2B2, MANBA, MAP3K5, MAPK3, MDFIC, MEGF9, MFAP3, MFGE8, MFNG, MGAT1, MIA2, MMP25, MTAP, MUC1, MVP, MYADM, NAGA, NCOA4, NCSTN, NDFIP1, NELL2, NEU1, NFKB2, NHLRC3, NICOL1, NIPAL3, NME2, NOTCH1, NPC1, NPC2, NRP2, NRROS, NT5E, NUCB1, NUDT1, NUDT5, OPTN, OSM, P4HB, PAG1, PCM1, PDGFRB, PDIA3, PDIA4, PECAM1, PGAP6, PI4K2B, PIK3IP1, PIP4P1, PLA2G15, PLBD2, PLD3, PLEKHB2, PLOD3, PLSCR1, PON1, PPIA, PPIB, PPT1, PPT2, PRCP, PRDX2, PRDX3, PRF1, PRKCSH, PRNP, PRP4K, PSAP, PSMA1, PSMA3, PSMA6, PSMB2, PSMB3, PSMB9, PTGER2, PTGER4, PTP4A1, PTPRC, PTPRCAP, PTPRJ, PTPRK, PVRIG, RANBP10, RELL1, RELT, RFTN1, RGS17, RHBDF2, RNASET2, RNF11, RNF13, RNF149, RNF167, RP2, RPS27A, S100A4, S1PR4, SATB1, SCAMP1, SCAMP2, SCAMP4, SCARB2, SCPEP1, SDCBP, SDF4, SELENOP, SELL, SELPLG, SEMA3A, SEMA4A, SEMA4C, SEMA4D, SEMA7A, SERPINA1, SERPINB9, SIRPG, SIT1, SLAMF1, SLAMF6, SLAMF7, SLC15A4, SLC20A1, SLC2A3, SLC35F6, SLC3A2, SLC7A1, SMPD1, SNX3, SOCS1, SOCS3, SORL1, SORT1, SPINT2, SPN, SPOCK2, SPPL2B, SQSTM1, SRGN, ST6GAL1, ST8SIA4, STAM, STARD3, STK10, STOM, STUB1, STX10, STX11, STX12, STX3, STX4, STX6, STX7, SUSD6, SYPL1, SYT11, TANK, TAX1BP1, TESC, TF, TFRC, TGFB1, TGFBR1, TGFBR2, TGOLN2, TIMP1, TM7SF3, TMC6, TMEM127, TMEM200A, TMEM59, TMEM63A, TMEM87B, TMEM9, TMX1, TNFRSF10A, TNFRSF18, TNFRSF1A, TNFRSF1B, TNFRSF8, TNFSF10, TNFSF14, TNIP1, TOM1, TOR2A, TPP1, TRA, TRAF1, TRAF3, TRAF3IP3, TRAT1, TRNT1, TRPM2, TRPV2, TTC1, TTYH3, TXNDC12, UBA6, VAMP7, VAMP8, VANGL1, VNN2, VPS37B, VTI1B, WDR91, WWP1, WWP2, XCL2, XYLT1, YPEL5, ZBTB1, ZDHHC12, ZDHHC2, ZDHHC20, ZNRD2

Column: 41589_2025_1973_MOESM4_ESM.xlsx-Tab_3_TCR-T_Monoculture-Gene_Name
Genes (309): ACP2, ACP5, ADA, ADA2, ADAM8, ADGRE5, AGA, AHNAK, AKAP13, ALB, ALDOA, ALDOB, ALDOC, ANO6, APEH, APOBR, APOC1, ARHGEF18, ARSA, ARSB, ATP11B, ATP8B2, B2M, B3GAT3, BACH2, BAG2, BIN2, BKGD, BLMH, BTN3A1, BTN3A2, C1orf162, CA6, CALR, CAMK2D, CAMK2G, CAPNS1, CAPNS2, CAST, CCDC61, CD226, CD248, CD27, CD320, CD3G, CD46, CD47, CD48, CD55, CD7, CD8A, CD8B, CD96, CDC50A, CEACAM1, CFP, CISD2, CLN5, CLSTN1, CLSTN3, CNNM3, CST7, CSTB, CTBS, CTSA, CTSB, CTSC, CTSD, CTSH, CTSO, CTSS, CTSW, CTSZ, CUTA, DCXR, DNASE2, DPEP2, DPP4, DPP7, EGFL6, EMB, ENO2, ENPP4, ERO1A, ESD, EVI2A, EVI2B, FAH, FBXO6, FCGRT, FCMR, FLT3, FN3KRP, FTH1, FTL, FUCA1, GAA, GALC, GAPDH, GBA1, GGH, GIMAP1-GIMAP5, GIMAP4, GIMAP7, GLA, GLB1, GLG1, GMPR2, GNG2, GNS, GPR171, GSS, GUSB, GZMK, GZMM, HAPLN3, HAVCR2, HDHD2, HEXA, HEXB, HGSNAT, HLA-A, HLA-B, HLA-C, HLA-DPB1, HLA-DRA, HLA-DRB1, HMOX2, HPRT1, HPSE, HS3ST3A1, HTATSF1, ICAM2, ICAM3, IDUA, IFITM2, IFNGR1, IGF2R, IL10RA, IL2RG, IL32, IL4R, IL6ST, IL7R, IMPDH1, ITGA4, ITGAL, ITGAM, ITGAX, ITGB2, ITGB7, JAK1, JAML, KCNA3, KCNAB2, LACTB, LAIR1, LAMP1, LAMP2, LFNG, LGALS1, LGALS3BP, LGMN, LIPA, LITAF, LNPEP, LPP, LRRC8A, LRRC8C, LRRC8D, LRRFIP1, LRRN3, LTB, LY75, M6PR, MAFF, MAFG, MAN2B1, MAN2B2, MANBA, MAP3K5, MEGF9, MFGE8, MFNG, MGAT1, MMP25, MTAP, MUC1, MYADM, NAAA, NAGA, NCSTN, NEK9, NELL2, NFKB1, NICOL1, NME2, NMI, NPC1, NPC2, NRP2, NT5E, NUCB1, NUDT1, NUDT5, NUTF2, P2RX4, P4HB, PAG1, PCYOX1, PDGFRB, PDIA3, PDIA4, PDIA6, PECAM1, PGAP6, PIP4P1, PLA2G15, PLBD2, PLD3, PLSCR1, PLSCR3, PLXNC1, PPT1, PPT2, PRCP, PRDX2, PRDX3, PREX1, PRF1, PRKCSH, PSAP, PSMA1, PSMA2, PSMA3, PSMA6, PSMB2, PSMB3, PSMB9, PTPRC, PTPRCAP, PTPRJ, PTPRO, RCSD1, RGS17, RIPOR2, RNASET2, RNF13, RNF167, S100A4, S1PR4, SATB1, SCAMP1, SCARB2, SCPEP1, SDF4, SELL, SELPLG, SEMA3A, SEMA4D, SERPINA1, SIGIRR, SIGLEC6, SIT1, SLAMF1, SLAMF6, SLC15A4, SLC2A3, SMPD1, SOD1, SORL1, SPOCK2, SPPL2B, ST6GAL1, STOM, STRN, STX12, STX3, SYNE2, TGFB1, TGFBR1, TGOLN2, TIMP1, TMEM106B, TMEM123, TMEM63A, TMX1, TNFRSF10A, TNFSF14, TNFSF8, TOM1, TOR2A, TPP1, TRAPPC13, TRAT1, TRB, TRNT1, TRPV2, TTC1, TTYH3, TXNDC12, TXNRD1, UGP2, VAMP7, VTI1B, WDR91, XYLT1, ZBTB1, ZDHHC20

Column: 41589_2025_1973_MOESM4_ESM.xlsx-Tab_4_T-cell_Coculture-Gene_Name
Genes (543): AASS, ACLY, ACP2, ACP5, ACSL3, ADA2, ADAM10, ADAM19, ADAM8, ADGRE5, AFAP1, AGA, AHCY, AHNAK, ALDH1A3, ALDH2, ALDH7A1, ALDOA, ALDOB, ANO6, APOA2, APOB, APOC1, APOL3, ARL6IP1, ARSA, ASB6, ASB7, ATG9A, ATP11B, ATP1B3, ATP5MK, ATP6V1A, B2M, B3GAT3, B3GNT2, BAG2, BSG, BST2, BTN3A1, BZW2, C1orf162, C5orf15, CACYBP, CALCOCO2, CAMK2D, CANX, CAPNS1, CAPNS2, CAPRIN1, CAST, CAVIN1, CC2D1A, CCL5, CCR5, CCT2, CCT5, CD109, CD2, CD226, CD248, CD27, CD320, CD38, CD4, CD40LG, CD44, CD46, CD47, CD48, CD6, CD69, CD7, CD70, CD74, CD8A, CD8B, CD96, CDC50A, CDCP1, CDK5RAP2, CEACAM1, CELF1, CEMIP2, CFP, CIAPIN1, CISD2, CIT, CKAP4, CLDND1, CLIC1, CLIP1, CLN5, CLSTN1, CLSTN3, CMIP, CMPK1, CNN3, CNNM3, CNOT12, COLGALT1, CRIP2, CRTAP, CSDE1, CSPG4, CST7, CSTB, CT45A3, CTBS, CTNND1, CTSA, CTSB, CTSC, CTSD, CTSH, CTSO, CTSS, CTSW, CTSZ, CTTN, CUTA, CXCL10, CXCL11, DDA1, DDOST, DDX21, DECR2, DLAT, DLST, DNAJA4, DNASE2, DPM3, DPP4, DPP7, DPY30, DST, DSTN, DTX2, DUSP12, ECE1, EEF2, EHD2, EIF5A, EIF6, ELOB, EMB, ENG, ENPP4, EPHA2, ERP29, ERP44, EVI2B, FADS3, FAS, FASN, FCGRT, FERMT1, FLII, FLNB, FLT3, FOSL1, FTH1, FUBP1, FUCA1, FUCA2, GALC, GALNT7, GBA1, GBP1, GEMIN5, GFPT2, GGH, GINM1, GLB1, GLG1, GNG2, GNS, GOLGB1, GOPC, GORAB, GPAT3, GPR171, GPX8, GRPEL1, GSN, GSPT1, GUSB, GZMA, GZMB, GZMM, H1-0, HAPLN3, HARS1, HAUS6, HAUS7, HAVCR2, HDLBP, HEG1, HEXA, HEXB, HGS, HLA-A, HLA-B, HLA-C, HLA-DPA1, HLA-DPB1, HLA-DQB1, HLA-DRA, HLA-DRB1, HLA-E, HM13, HMOX2, HPCA, HPRT1, HPSE, HSP90AB1, HSP90B1, HSPA13, HSPA1A, HSPA5, HSPA8, HSPB1, HSPD1, HSPH1, HYAL2, ICAM1, ICAM2, ICAM3, IDUA, IFNGR1, IGF2BP3, IGF2R, IL10RA, IL12RB1, IL13RA2, IL2RG, IL32, IL4R, IMMT, INPP5F, INPPL1, IRF2BPL, ITFG1, ITGA4, ITGAL, ITGAM, ITGB1, ITGB2, ITGB7, ITM2A, ITM2B, ITM2C, JAK1, JAML, JUNB, KANK2, KCNA3, KCNK15, KCTD10, KCTD7, KRT18, LACTB, LAG3, LAIR1, LAMP1, LAMP2, LAMTOR1, LAP3, LAPTM5, LDLR, LFNG, LGALS3BP, LGMN, LIF, LIMCH1, LIPA, LITAF, LMNA, LNPEP, LPP, LRRC8A, LRRC8C, LRRC8D, LRRFIP1, LSS, LY75, M6PR, MAFF, MAFG, MAGEA4, MAGEB3, MAGEC2, MAN1A1, MAN2B1, MAN2B2, MANBA, MAP4, MCTS1, MEGF9, METAP1, MFAP3, MMP14, MPRIP, MTAP, MUC1, MYADM, MYH10, MYH14, MYO1C, MYO6, MYOF, NAAA, NAB2, NAGA, NARS1, NASP, NCBP2AS2, NCSTN, NDFIP1, NDUFAF5, NEDD4L, NEK9, NES, NFKB1, NFKB2, NICOL1, NIPAL3, NMI, NNMT, NPC2, NQO1, NR2F6, NRDC, NRP2, NRROS, NT5E, NUBP1, NUDT5, NUMB, OAT, OGFR, OPTN, ORMDL2, OSM, P3H1, P4HB, PAG1, PAICS, PARK7, PBK, PCBP2, PCM1, PDGFRB, PDIA3, PDIA4, PDIA6, PECAM1, PFDN2, PFN2, PGAP6, PGD, PHB1, PHB2, PHGDH, PHLDA2, PIP4P1, PLA2G15, PLAUR, PLBD2, PLD3, PLEC, PLEKHB2, PLOD1, PLOD3, PLSCR1, PLXNC1, PODXL, PON1, PPFIBP1, PPIA, PPIB, PPP1CC, PPT1, PPT2, PRAF2, PRCP, PRDX1, PRDX3, PRDX6, PRF1, PRKAR2A, PRKCSH, PRMT1, PRNP, PSAP, PSMD11, PSMD12, PSME3, PTGES, PTGES3, PTP4A1, PTPRC, PTPRJ, PYGB, RAB13, RAI14, RANBP10, RBFOX2, RER1, RGS17, RNASET2, RNF114, RNF13, RNF149, RNF167, RP2, RPS5, S100A10, S100A13, S100A6, S1PR4, SACK1D, SCAMP1, SCAMP4, SCPEP1, SDF4, SEC61B, SELL, SEMA3A, SEMA4D, SERPINE2, SERPINH1, SH3GL1, SH3PXD2A, SIGIRR, SIT1, SLAMF1, SLAMF6, SLAMF7, SLC15A4, SLC26A2, SLC2A1, SLC2A3, SLC3A2, SLC7A1, SLC7A5, SMPD1, SNX27, SNX3, SNX5, SOCS3, SORL1, SORT1, SPECC1L, SPN, SPOCK2, SPPL2B, SQSTM1, SRGN, ST6GAL1, STAM, STAM2, STK3, STOM, STOML2, STRAP, STUB1, STX12, STX3, SUGT1, SURF1, SUSD6, SYNM, SYNPO, SYT11, TAX1BP1, TEX264, TFB2M, TFRC, TGFB1, TGFBR1, TGFBR2, TGM2, TGOLN2, THBS1, TIGAR, TKT, TM7SF3, TM9SF2, TMEM223, TMEM59, TMEM63A, TMEM87B, TMX1, TNFAIP3, TNFRSF10A, TNFRSF1A, TNFRSF1B, TNFSF10, TNFSF14, TOM1, TOM1L2, TOMM70, TOR1AIP2, TP53BP1, TPP1, TRAF1, TRAF3, TRAPPC2L, TRAPPC3, TRIM25, TRPV2, TSG101, TSPAN31, TTYH3, TUBB3, TUBB6, TXN, TXNDC12, TXNDC5, UACA, UBD, UBE2L3, UBE2L6, UBE2M, USP39, VAMP7, VBP1, VCP, VDAC2, VNN2, VPS37B, VTI1B, WARS1, XCL2, XIRP1, YIPF4, YPEL5, YWHAG, ZDHHC12, ZDHHC17, ZDHHC20, ZNRD2

Column: 41589_2025_1973_MOESM4_ESM.xlsx-Tab_5_CAR-T_Coculture-Gene_Name
Genes (450): AASS, ABI1, ACLY, ACP2, ACSL3, ADA2, ADAM10, ADAM19, ADAM8, ADGRE5, AFAP1, AHSA1, ALDH1A3, ALDH2, ALDH7A1, ALDOB, ANO6, APOA2, APOB, APOC1, ARL6IP1, ASB6, ASB7, ATP11B, ATP1B3, ATP5MK, B2M, B3GAT3, B3GNT2, BAG2, BSG, BST2, BTN3A1, BZW2, C5orf15, CACYBP, CALCOCO2, CALU, CAPNS1, CAPRIN1, CAVIN1, CC2D1A, CCL5, CCR1, CCR5, CD109, CD2, CD226, CD247, CD248, CD320, CD38, CD4, CD40LG, CD44, CD46, CD48, CD58, CD69, CD7, CD70, CD74, CD8A, CD8B, CD96, CDK5RAP2, CEACAM1, CELF1, CEMIP2, CFP, CHST11, CISD2, CKAP4, CLDND1, CLIP1, CLN5, CLNS1A, CLSTN1, CLSTN3, CLTA, CMIP, CMPK1, CNN3, CNNM3, COLGALT1, CRIP2, CRTAP, CSDE1, CSF2RB, CSPG4, CST7, CSTB, CT45A3, CTBS, CTNND1, CTSA, CTSB, CTSC, CTSD, CTSH, CTSO, CTSS, CTSW, CTSZ, CTTN, CXCL10, CXCL11, DLAT, DLST, DNASE2, DPM3, DPY30, DSTN, DUSP12, EHD2, EIF5A, EIF6, ELOB, EMB, ENG, ENPP4, ERP44, ETV6, EVI2B, FADS3, FAS, FASN, FCGRT, FERMT1, FLT3, FOSL1, FTH1, FUBP1, FUCA1, FURIN, GALNT7, GBA1, GFPT2, GGH, GINM1, GLB1, GLG1, GNG2, GNLY, GNS, GOPC, GPAT3, GPR171, GPX8, GSN, GUSB, GZMA, GZMB, H1-0, HAPLN3, HARS1, HAUS6, HAUS7, HAVCR2, HEG1, HEXA, HEXB, HGS, HLA-A, HLA-B, HLA-C, HLA-DPB1, HLA-DQB1, HLA-DRA, HLA-DRB1, HMOX2, HPCA, HPSE, HS3ST3A1, HSP90B1, HSPA13, HSPA5, HSPA8, HSPB1, HSPD1, HSPE1, HSPH1, HYAL2, ICAM1, ICAM2, ICAM3, IFNGR1, IGF2R, IL10RA, IL13, IL13RA2, IL1RAP, IL2RG, IL32, IL4I1, IL4R, IMMT, INPP5F, INPPL1, IRF2BPL, ISCU, ITFG1, ITGA4, ITGAL, ITGAM, ITGB1, ITGB2, ITGB7, ITM2B, ITM2C, JAK1, JAML, JUNB, KCNA3, KCNK15, KCTD10, KIT, KRT18, LACTB, LAG3, LAIR1, LAMP1, LAMP2, LAMTOR1, LDLR, LFNG, LGALS3BP, LGMN, LIF, LIMCH1, LIPA, LITAF, LMNA, LNPEP, LPP, LRP8, LRRC8A, LRRC8D, LRRFIP1, M6PR, MAFF, MAGEA4, MAGEB3, MAGEC2, MANBA, MCTS1, MEGF9, MFAP3, MMP14, MMP25, MPRIP, MTAP, MYADM, MYH10, MYH14, NAAA, NAB2, NAGA, NCBP2AS2, NCSTN, NDFIP1, NEK9, NES, NFKB2, NICOL1, NIPAL3, NMI, NNMT, NPC2, NQO1, NR2F6, NRDC, NT5E, NUBP1, OAT, OGFR, ORMDL2, OSM, P3H1, P4HB, PAG1, PAICS, PBK, PCBP2, PCM1, PDIA3, PDIA4, PDIA6, PDLIM4, PFDN2, PFN2, PGAP6, PGD, PHB1, PHGDH, PHLDA2, PIP4P1, PLA2G15, PLBD2, PLD3, PLEKHB2, PLOD1, PLOD3, PLSCR1, POLE4, PPFIBP1, PPIA, PPIB, PPT1, PPT2, PRAF2, PRCP, PRDX1, PRDX3, PRDX6, PRF1, PRKAR2A, PRKCSH, PRMT1, PRMT3, PRNP, PSAP, PSME3, PTGES, PTGES3, PTP4A1, PTPRC, PTPRJ, PTPRK, PYGB, RAB13, RAI14, RANBP1, RANBP10, RBFOX2, RCN1, RGS17, RNASET2, RNF13, RNF149, RP2, S100A10, S100A13, S100A6, S1PR4, SACK1D, SCAMP1, SCAMP4, SCARB2, SCPEP1, SDF4, SEC61B, SELL, SEMA3A, SEMA4D, SEMA7A, SERPINE2, SERPINH1, SH3PXD2A, SIRPG, SIT1, SLAMF1, SLAMF6, SLAMF7, SLC15A4, SLC26A2, SLC2A1, SLC2A3, SLC3A2, SLC7A1, SLC7A5, SNX3, SOCS3, SORL1, SORT1, SPN, SPOCK2, SPPL2B, SQSTM1, SRGN, ST6GAL1, STAM, STOM, STRAP, STUB1, STX12, STX3, SUGT1, SURF1, SUSD6, SYNM, SYT11, TANK, TEX264, TFB2M, TFRC, TGFB1, TGFBR1, TGFBR2, TGM2, TGOLN2, THBS1, TIMM44, TKT, TM7SF3, TMEM223, TMEM59, TMEM63A, TMX1, TNFAIP3, TNFRSF10A, TNFRSF1A, TNFRSF1B, TNFSF10, TNFSF14, TOM1, TOMM70, TOR1AIP2, TPM1, TRAF3, TRAPPC2L, TRAPPC3, TRIM25, TSG101, TSPAN31, TTC1, TTYH3, TUBB2A, TUBB3, TUBB6, TXN, TXNDC12, TXNDC5, UBD, UBE2L6, UBE2M, VAMP7, VBP1, VNN2, VPS37B, VTI1B, WARS1, XCL2, YIPF4, YPEL5, YWHAG, ZDHHC12, ZDHHC17, ZDHHC20, ZNRD2

Column: 41589_2025_1973_MOESM4_ESM.xlsx-Tab_6_TCR-T_Coculture-Gene_Name
Genes (591): ABHD14A, ACADM, ACADVL, ACSL3, ACSL4, ACVR1, ADAM10, ADAM19, ADAM8, ADCY3, ADGRE5, ADGRG5, AFG3L2, ALDH18A1, ALDH1A3, ALDH1B1, ALDH2, ALDH7A1, ANO6, ANXA1, APOA1, APOA2, APOB, APOC1, APOL3, ARL6IP5, ASB7, ATAD3B, ATF6B, ATG9A, ATP11B, ATP13A3, ATP1B3, ATP6AP2, ATP7A, AURKA, B2M, B3GAT3, B3GNT2, B4GALT4, B4GAT1, BAG2, BIRC3, BMP1, BROX, BSG, BST2, BTN3A1, BZW1, C1orf162, C5orf15, CACYBP, CALCOCO2, CANX, CBL, CC2D1A, CCDC61, CCL5, CCM2, CCR1, CCR5, CCR8, CD109, CD151, CD2, CD226, CD248, CD27, CD28, CD320, CD38, CD3D, CD3E, CD3G, CD4, CD40LG, CD44, CD46, CD48, CD58, CD59, CD6, CD69, CD7, CD70, CD74, CD83, CD84, CD8A, CD8B, CD96, CDC50A, CDK5RAP2, CEACAM1, CEMIP2, CERK, CHST11, CHST12, CISD2, CISH, CLDND1, CLEC2D, CLN5, CLSTN1, CMIP, CMPK1, CNIH4, CNN3, CNNM3, COLGALT1, COX5A, CPD, CRKL, CRTAM, CRTAP, CS, CSF1, CSF2RB, CSNK1G1, CTBS, CTLA4, CTSA, CTSS, CTSW, CTSZ, CUTA, CXCL10, CXCL11, CXCR6, CYC1, DAG1, DARS2, DDOST, DGKE, DLAT, DLST, DNAJA1, DNAJB1, DNAJC3, DPM3, EBI3, ECE1, ECHS1, EGFL6, EIF5A, ELOB, ELOC, ENDOD1, ENG, ENPP4, EPHA2, ERP44, ESCO2, ETFA, ETFB, EVI2A, EVI2B, FAS, FASN, FCGRT, FGL2, FLT3, FTH1, FUCA1, FURIN, FYN, GALNT2, GALNT7, GBA1, GFM1, GGH, GIMAP1-GIMAP5, GINM1, GLG1, GLRX5, GNG2, GNPTAB, GOLGB1, GOPC, GPAT3, GPD2, GPR171, GPX1, GRAP, GRAP2, GRB2, GRPEL1, GRSF1, GSN, GZMA, GZMB, GZMH, HACD3, HADHA, HAPLN3, HAUS7, HAVCR2, HCST, HEG1, HGS, HLA-A, HLA-B, HLA-C, HLA-E, HMOX2, HPCA, HPSE, HSD17B10, HSP90B1, HSPA13, HSPA5, HSPA8, HSPA9, HSPB1, HSPD1, HSPE1, HSPH1, HVCN1, HYAL2, HYOU1, ICAM1, ICAM2, ICAM3, ICOS, IDH3A, IFNGR1, IGF2R, IGFBP2, IGFLR1, IL10RA, IL10RB, IL12RB1, IL13, IL13RA2, IL18R1, IL1RAP, IL21R, IL27RA, IL2RA, IL2RB, IL2RG, IL32, IL4I1, IL4R, IMMT, IMPDH2, IRF4, ISCU, ITCH, ITFG1, ITGA1, ITGA4, ITGAL, ITGAM, ITGB1, ITGB1BP1, ITM2A, ITM2B, ITM2C, ITPRIPL2, IVD, JAK1, JAK3, JAML, KCNA3, KIDINS220, KIT, KLRK1, KRIT1, LACTB, LAG3, LAIR1, LAMP1, LAMTOR1, LAPTM4A, LAPTM5, LAX1, LCP2, LDLR, LETM1, LFNG, LGALS9, LIF, LITAF, LNPEP, LONP1, LPP, LRIG1, LRP8, LRPPRC, LRRC8A, LRRC8C, LRRC8D, LRRFIP1, LRRN3, LTB, LY75, LYRM7, M6PR, MAFF, MAFG, MAGEB3, MAN1A1, MDFIC, MEGF9, MFAP3, MREG, MRPL1, MRPL17, MRPL39, MRPL44, MRPL48, MRPL53, MRPS17, MRPS22, MRPS27, MRPS28, MRPS34, MRPS6, MTHFD1L, MTHFD2, MYADM, MYOF, NBR1, NCBP2AS2, NCK1, NCK2, NCOA4, NDFIP1, NDFIP2, NDUFAF3, NDUFAF4, NEK6, NEK9, NFKB1, NFKB2, NICOL1, NIPAL3, NME3, NOTCH1, NRP2, NRROS, NT5E, NTRK1, NUBP1, NUCB1, NUCB2, OAS1, OAT, OBI1, OGDH, OPTN, ORMDL2, OSM, P3H1, PAG1, PALS2, PCM1, PDE12, PDE4DIP, PDF, PDHA1, PDIA3, PFDN2, PGD, PHB1, PHB2, PI4K2A, PI4K2B, PIP4P1, PLCG1, PLEKHB2, PLIN2, PLOD1, PLOD3, PLSCR1, PLXNC1, PODXL, PON1, PPIA, PPIB, PRAF2, PRDX3, PRDX5, PRKAR2A, PRKCSH, PRMT1, PRMT3, PRNP, PSAP, PTGER2, PTGES, PTGES3, PTP4A1, PTPRC, PTPRJ, PTRH2, PVRIG, RAB10, RAB13, RAB7A, RALA, RANBP1, RBFOX2, RDH10, REL, RELT, RNASET2, RNF11, RNF13, RNF149, RNF19A, RNF19B, RNF34, RP2, RPS27A, S100A13, S1PR4, SACK1D, SCAMP1, SCAMP4, SDCBP, SDF4, SEC61B, SELENOI, SELENOP, SELL, SEMA3A, SEMA4A, SEMA4D, SEMA7A, SERPINB9, SERPINE2, SERPINH1, SH2D1A, SH2D2A, SHC1, SHMT2, SIGIRR, SIGLEC6, SIRPG, SIT1, SLAMF1, SLAMF6, SLAMF7, SLC12A4, SLC12A6, SLC20A1, SLC25A13, SLC25A15, SLC25A4, SLC26A2, SLC2A1, SLC2A3, SLC39A14, SLC3A2, SLC5A3, SLC7A1, SLC7A5, SLIRP, SNX12, SNX17, SNX27, SNX3, SOCS1, SOCS3, SPINT2, SPN, SPOCK2, SPPL2B, SPRY1, SQSTM1, SRGN, SRPRB, ST13, ST6GAL1, ST8SIA4, STAM, STAM2, STARD3, STOML2, STUB1, STX10, STX11, STX12, STX3, STX6, STX7, SUCLG2, SUMF2, SURF1, SUSD6, SYT11, TACC3, TACO1, TANK, TAX1BP1, TESC, TF, TFB2M, TFRC, TGFB1, TGFBR1, TGFBR2, TGM2, TGOLN2, THBS1, TIGIT, TIMM17A, TIMM44, TMCO1, TMEM109, TMEM127, TMEM147, TMEM223, TMEM33, TMEM59, TMEM63A, TMEM87B, TMEM9, TMX1, TNFAIP3, TNFRSF10A, TNFRSF10B, TNFRSF18, TNFRSF1A, TNFRSF1B, TNFRSF25, TNFRSF4, TNFRSF8, TNFRSF9, TNFSF10, TNFSF14, TNFSF4, TNIP1, TOM1, TOMM22, TOMM40, TOMM70, TOR1AIP2, TOR1B, TPM1, TRABD2A, TRAF1, TRAF2, TRAF3, TRAPPC13, TRAPPC3, TRB, TRNT1, TSFM, TSG101, TTC1, TTYH3, TXNDC12, TXNDC5, UBASH3A, UBASH3B, UBE2M, UBE2S, UBIAD1, UGCG, USP8, VAMP7, VAMP8, VANGL1, VBP1, VDAC2, VKORC1L1, VMP1, VPS37B, VSIR, VTI1A, VTI1B, VTN, WDFY1, WWP1, WWP2, XCL2, XIRP1, XPR1, YARS2, YIPF4, YPEL5, ZC3H8, ZDHHC12, ZDHHC17, ZDHHC20, ZFP36L1, ZFYVE21, ZNRD2
